Paper: PMC12413633
Gene lists read by software from the paper's tables and supplementary files (Rummagene). Names were converted to human gene symbols, whatever the organism studied; row order is not kept.

Column: NIHMS2041103-supplement-Supplement4.xlsx-Overlapping_Proteins-Unnamed_2
Genes (542): PHKA1 PRMT5 SART3 PSD TRAPPC14 UQCRC1 PSD3 HSPA2 EXOC3 HOMER1 ITSN1 SNAP47 RPS18 TRAPPC10 ITPR1 CSDE1 TRIO ATP1A2 SGSM1 LANCL2 EMD SNPH CSNK2A1 DNAJC11 SBF1 LMTK3 RIN1 GK GRIA1 DST MAP1A NRXN1 AQP4 VDAC1 CSNK1G3 PREX1 STXBP5 MICOS10 VPS18 LIN7B RPS15A KLC2 RHOT1 CISD1 CAMSAP3 MACF1 CKAP5 C2CD4C TUBB3 RPL31 CACNA1E COX5A HNRNPM KIF5C CC2D1A CACNA2D1 RNF170 PTPRN2 TSNAX WDR26 NISCH CDK5 CDC42BPB SLC12A2 MAP1B CDK16 NEFH GAK RPS4X TERF2IP RUNDC3A SNX27 RHEB ATP6AP2 GAPVD1 FN3K ANK3 DOCK3 GRIA2 KIF3B ENPP6 FRMD4A KCTD8 TIMM50 CSPG5 CDK18 SORL1 VCPIP1 MAP2 PITPNM3 SLC32A1 PELO CNTN1 NSF RPL7A STK39 NDUFB6 VCAN STIM1 CDC42BPA ATP6V0D1 NDUFA11 ANKRD28 CCDC177 LSAMP PEX5L GIT1 KIF3A DMWD ANAPC1 NCKIPSD MBP RPS2 FAM81A MYEF2 RPL14 DNAJB4 HOOK3 ATP1A3 RYR2 STRN4 NEFL RPL18A ATP6V1F VAPA VPS16 SRPK2 DDB1 IQSEC3 MYH10 MARK2 BRAF CAMK2G RPL24 STXBP1 PITPNM1 NAP1L1 RTCB UNC13A BAG5 USP5 DCLK2 PPP2R2C AP3B2 TUBB4A TRIM9 SESTD1 GRIN1 CNTNAP1 MAST3 CASK CCDC88A MAP7D1 MBOAT7 STX7 HAPLN2 OGT PPP2R2A DDX1 SYT7 HECW2 LY6H THY1 PHF24 PURG CRYZL1 GRK6 AP3M2 DLGAP1 ABCD3 MFF CYTH2 RAPGEF2 INA NEFM RASGRF1 CACNB4 RPL26 ATP6V0C ATP1B2 STXBP6 PPP6R2 COX6B1 PPP1R9B USP11 MAP2K7 MARK1 RUVBL2 DNAJB1 SQSTM1 WNK2 SLC4A1 CALCOCO1 MAP6 MTCH1 AP3M1 NDUFB4 NPM1 RPS6 PPP6C SRGAP3 EXOC5 CDKL5 MYCBP2 UQCRB GPR158 CAMK2A RASGRF2 STX6 IQSEC2 IQSEC1 NEGR1 PRPSAP1 ITSN2 CSNK2B MYADM RPL5 ARHGAP32 NUDT10 SMYD3 NIT2 FLOT2 AGAP2 IGSF21 RPL23A AGAP3 RPS25 CSNK2A2 MRTFB ABLIM2 NGEF GPHN PGBD5 KIF1A RPL35 LRP1 HDLBP ANK2 FLOT1 MYL12B PPP2R5B TYRO3 EPM2AIP1 ARHGAP39 CD47 NDUFB10 RPS11 LGI3 RIMS1 KIF2A MFN2 ITPKA SRSF1 RTRAF IMMT GRIN2B RPL27A DNAJA2 AK5 PCSK1 NKIRAS1 PURB FXR1 STXBP5L RAP1A HECW1 RTCA CAPN2 AQP1 GRIPAP1 CAMKK1 SRSF3 CASKIN1 COX6C HAPLN4 MTCL3 AGAP1 NDUFB8 AIP MAST1 DLG4 RPS14 GRB2 NCAN RAB2B VDAC2 GABBR1 MARK4 DCLK1 CAMK2B VPS33A ABCF2 VDAC3 NTM RRBP1 VIM COPA STUM GHITM MATR3 LARP1 COX4I1 OMG NUMBL ATP6V0A1 ELP3 SH3KBP1 PPP1R12B APBA2 VPS41 PRKCG KLHL22 CAMK2D GUCY1B1 CAMSAP1 KIFBP FLII OSBPL6 ANK1 TPD52L2 NDUFB5 CHCHD3 PTPRN ADAM23 PFKM PCLO ABR MAP3K5 FKBP8 WDR7 RPS13 CHCHD6 PTK2B BRSK1 MAP1S ASPA PAK5 HAPLN1 SYNE1 CNKSR2 HSPA8 MYO5A TIAM2 DTX3 GNB2 NCKAP1 FAM131B DDX5 GRM3 ATP6AP1 DGKG CNTN2 EDC4 IGHMBP2 PRKAR1A DGKB CAMK4 NRXN3 EPB41L1 ABLIM1 PLCD3 FARP1 ARHGAP44 TRIM32 HAX1 NOS1 SYBU NDUFB9 NRXN2 RAB3GAP2 EPHB2 PPFIA2 UQCRH RPL17 ATP1A1 USP7 TANC2 RUVBL1 PFKL DNAJB6 SLC12A5 FXR2 RANBP9 CIT CCDC136 GNAZ PAM MAPK1 KCTD16 KIFAP3 RCN2 PDE4D NDUFB1 TBC1D17 BSN HACD3 PPP1R12A CEP170B STRAP MTCH2 MAPK8IP3 USP9X SPIRE1 SRCIN1 ANKMY2 CAD VPS8 TMED10 BCR TSLIG3A CLASP2 SHANK1 ATAD1 SCN2A PURA RAB18 MTFR1L INF2 ATP8A1 NARS1 STAT1 MMGT1 NDUFS2 GFAP BTBD8 MARK3 RPL6 TNR RPS8 ANKS1B ALG2 PRKAR1B PRKRA RPL30 SAMM50 RPL21 MYH9 TUBGCP6 RPS26 VPS11 PHACTR1 BAG6 SLC4A4 KNDC1 RPL15 MINK1 RPL3 EPS15L1 TMX2 STRN NDUFB7 SLC4A10 HIP1R SRI NDUFS5 DYNLT3 CTNND1 VGF SLC6A1 MT-ND3 GABRA1 EXOC4 ARMC6 TGFBRAP1 RAB11FIP5 SYNGAP1 PPP1R21 PLEKHA1 CLASP1 SNTB1 TRIM3 DMD GABBR2 GJA1 CLIP2 ARHGEF2 SIK3 GRM5 RPL27 HSPH1 ARHGEF7 CEP170 ARHGAP26 MTMR7 SNX3 CTNND2 NDEL1 RPS16 PITPNM2 SH2D5 VPS45 FRY SHANK2 GPX4 RPL10 WDR48 MADD ATP5PD GYS1 MAPRE2 GABRG2 RPL4 RPL23 ERH ABCE1 RNF214 TRAPPC9 ZC2HC1A PLEKHB1 NOLC1 WDR47 PLEC ARHGEF12 LRRC7 PLPP3 ATG9A VTI1B MAP4 MAL2 DNAJA1 RAB11FIP2 RMDN3 MYL6 HSPA4L DLGAP3 STRN3 RPL11 DDX3X RPS23 SPECC1 STUB1 KHDRBS1 FBXO41 MTMR1 MAP6D1 PRKAA1 CAMKV GABRB3 CAMSAP2 DLG1 GOPC DMXL2
